Paper: PMC9148538
Source: Rummagene, which extracts columns of genes from supplementary tables. Genes are given as human symbols even where the study used another organism, and not in the table's order.

Column: v1.xml-Table_2-Gene
Genes (8): ALK, ATL1, CTNNB1, DHX32, FBXO31, RHOB, SPAST, TUBA1A
